Paper: PMC12674671
Gene lists read by software from the paper's tables and supplementary files (Rummagene). Names were converted to human gene symbols, whatever the organism studied; row order is not kept.

Column: Supplementary_material-Suppl.2-s2.pdf-0-start
Genes (4): EXOSC10, EXOSC2, EXOSC8, EXOSC9
